Paper: PMC3766266 (part 64 of 105)
Gene lists read by software from the paper's tables and supplementary files (Rummagene). Names were converted to human gene symbols, whatever the organism studied; row order is not kept.

Column: 1476-4598-12-70-S6.xlsx-c2_all_v3_1_symbols_7ARACNE_FAe-Unnamed_165
Genes (637): A2M, ABCA12, ABCC4, ABCC8, ABCD2, ABCG4, ABI3BP, ABLIM1, ACBD3, ACE2, ACSL1, ACSL3, ACSM5, ADAMTS18, ADAMTS6, ADAR, ADCY4, ADGRG6, ADK, AKAP12, AKR1C1, ALCAM, ALG2, ALKBH3, AMT, AMY2A, ANKRD12, ANKRD23, ANXA4, ANXA6, APBA3, APOB, APOM, APP, AQP3, ARF3, ARID4A, ARL6IP5, ARMCX6, ARPC1B, ARPC4, ART3, ASF1B, ASPM, ASRGL1, ASS1, ATF3, ATP13A3, ATP1B1, ATP5MJ, ATP6V0E1, ATP6V1C1, ATR, ATXN2, B3GALNT2, BAALC, BASP1, BBOF1, BBOX1, BCCIP, BCL2L11, BHMT, BIRC7, BLOC1S5, BMP2, BRD3, BSN, BTBD1, BTG1, BTG2, BUB3, CA12, CA13, CACNB3, CACNG3, CADM1, CALD1, CALM1, CAMKV, CASP1, CAV2, CBLN1, CBLN3, CCL18, CCNA2, CCT2, CD19, CD1D, CD207, CD69, CDC25A, CDC42EP2, CDC50B, CDC6, CDH11, CDK1, CDKN2B, CDO1, CELSR2, CENPA, CENPK, CENPT, CEP55, CHD7, CHGB, CHTF18, CIDEA, CITED1, CKS2, CLEC4G, CLK1, CLN6, CLSTN1, CNR1, COL3A1, COXFA4, CPNE9, CPSF1, CRACD, CREB1, CRIM1, CSF1R, CST3, CTPS1, CUL5, CXCL10, CXCL13, CXCL2, CYLD, CYP2E1, DAB2, DAXX, DCTN2, DDB2, DDR1, DHFR, DHRS2, DHX36, DIDO1, DIS3, DKK1, DLX3, DNAAF2, DNAJC7, DNAJC9, DNM3, DOCK9, DOK3, DPH2, DPH6, DPM2, DPYD, DSC2, DSE, DTL, DYDC2, E2F6, EBAG9, EBF3, ECH1, EDEM3, EFEMP2, EGR1, EHBP1L1, EIF3A, EIF4H, ELL, ELOA, EML4, EMP1, ENOX2, ENSA, EPB41L4B, ERF, ETFA, ETV5, EXOC3, F2R, FAM171A1, FBXO9, FCHO1, FECH, FEM1C, FGD3, FGFR2, FKBP2, FKBP8, FMNL1, FMO2, FOLH1, FOLR1, FRZB, FUCA1, FUS, FYN, GAB2, GABRQ, GADD45G, GALK2, GALNT10, GART, GAS2L1, GBP1, GDPD3, GEMIN2, GFI1B, GINM1, GINS1, GLO1, GLP2R, GLS2, GNA14, GNG2, GNPAT, GNS, GPA33, GPM6B, GPR152, GPR65, GPR68, GRPR, GRTP1, GSN, GSTCD, GSTM5, H2AZ1, H2BC17, H3C10, HBEGF, HCLS1, HCRTR1, HECTD2, HELZ, HEXB, HEYL, HGF, HIC2, HIF1A, HIF3A, HIGD2A, HLA-B, HMGCS1, HNF1B, HNRNPA3, HNRNPUL1, HOXA2, HOXC11, HOXD8, HPRT1, HRAS, HSF4, HSPA1A, HTRA1, IFI30, IFIH1, IFNA5, IFRD1, IFT140, IKBKE, IL12A, IL15, IL18, IL1R1, IL21R, IL32, IL7R, INSIG1, INSM1, IPO7, IRX2, ITIH4, ITM2A, JAG1, KALRN, KCNK2, KCNS1, KDM6A, KIF11, KIF23, KIF2C, KIF9, KLHDC2, KLHL15, KMT2C, KRT10, KRT17, KRT80, LAMB3, LAMP3, LBH, LDHB, LDHD, LDLR, LGALS2, LGALS3BP, LGALS8, LIF, LIG4, LIMK1, LIN52, LMNB1, LMNB2, LONRF2, LOXL1, LPAR3, LPL, LRBA, LRP1, LRP8, LRRC14, LRRC32, LRRFIP1, LSM3, LSR, LTBP4, LUC7L3, LY6H, MAD2L1, MAGEA12, MANSC1, MAP1LC3A, MAP2K3, MAPK13, MAPK6, MAPRE1, MARCKS, MASTL, MBOAT2, MCOLN3, MEAF6, MECP2, MED13, MEF2A, MEST, METTL1, MFAP4, MFAP5, MFN2, MIF, MLKL, MLX, MOB1A, MOGS, MPPED2, MRPL33, MRPL36, MSH2, MSMO1, MSRA, MTERF1, MTHFD2, MVK, MYBBP1A, MYC, MYH10, MYH13, MYO10, MYO9B, NAGPA, NAMPT, NBN, NCOR2, NDN, NDRG2, NDUFA9, NDUFB4, NDUFB5, NDUFB7, NDUFS3, NDUFS4, NEMF, NIBAN1, NIPBL, NKAIN2, NKAPD1, NMBR, NMRK1, NMT1, NNMT, NNT, NOS3, NOTCH3, NPAS1, NPC1, NPIPB15, NPM3, NPR3, NPY, NR3C1, NRP1, NTS, NUF2, NUP155, NXF1, NXF3, OASL, OPA1, OR10A2, OR8K5, ORAI1, ORC6, ORMDL3, OSBPL10, OSMR, P2RY12, PABPC1, PAICS, PAK1, PAK2, PAK3, PAM, PAMR1, PAQR7, PARVA, PCDHB11, PCNT, PDGFRA, PDPN, PER3, PHLDA1, PIGQ, PIGX, PIH1D1, PIK3CD, PIK3R1, PIM1, PKDCC, PLA2G10, PLAGL1, PLBD1, PLCG2, PLEKHS1, PLIN2, PNISR, POLA1, POLI, POLN, POP7, POR, POT1, PPFIA1, PPFIBP1, PPP1R7, PRCP, PRDM1, PRDM13, PRDX1, PRKCH, PROCR, PROM2, PRPF39, PSMA6, PSMB8, PSMD1, PSMD4, PSORS1C2, PTGER2, PTHLH, PTP4A3, PTPRZ1, PTX3, PUS7, PVR, QKI, RAB3IL1, RAB5C, RAD52, RAPGEF3, RASL11B, RBBP4, RBL1, RBM38, RBM39, RBP1, REEP1, RENBP, RERG, RETN, RGCC, RGS4, RHOBTB3, RICTOR, RIOK3, RIT1, RNASE6, RND3, RNF220, RNPEPL1, ROBO2, ROBO4, ROCK2, RPE, RPL14, RPL18, RPL34, RPL41, RPS11, RPS12, RPS27A, RPS6, RPS6KA3, RRM2, RUNX3, S100A2, S100P, S1PR3, SAMD4A, SCARF1, SCG5, SCN5A, SDC2, SDCCAG8, SDF2L1, SEH1L, SELENOM, SEMA3B, SEMA4C, SEMA5A, SEMA6B, SEMG1, SERF1A, SERF1B, SERPINA5, SERPINE2, SEZ6L2, SGPL1, SH3BGRL3, SIGMAR1, SIK3, SIX3, SLBP, SLC16A9, SLC17A9, SLC1A1, SLC26A9, SLC35F2, SLC44A2, SLC6A13, SLC6A19, SLC7A6, SLC8A3, SLFN12, SMIM15, SMN1, SNAPC3, SNF8, SNN, SOD3, SOS1, SP100, SPATA24, SPATA9, SPOPL, SPRY1, SPRYD7, SRSF6, SSBP2, STAM, STAU1, STEAP4, STMN2, STOM, SUMF1, SUPT16H, SVIL, TACC1, TACO1, TAX1BP3, TBK1, TCEAL2, TEK, TEX2, TF, TFAP2C, TFAP2E, THAP11, TIE1, TIPE1, TM7SF2, TMEM126A, TMEM126B, TMEM128, TMEM209, TMEM267, TMEM37, TMEM45B, TMEM79, TMEM9B, TMUB2, TNFAIP3, TNFRSF4, TNRC6B, TPR, TPST2, TRIB1, TRIB2, TRMT1L, TSPAN2, TTC39A, TTI1, TTYH1, UBALD2, UBE2M, UBE2V2, UCK1, USP1, USP3, USP42, VAMP5, VCP, VGLL2, VPS45, VTA1, VWF, WDHD1, WDR26, WDR45, WDR54, WDR75, WNT3, XCL2, YPEL3, YWHAE, YWHAH, YY1, ZC3HC1, ZFAND1, ZFAND5, ZMYND10, ZNF148, ZNF195, ZNF385A, ZNF446, ZNF740, ZNF805, ZNF91, ZNRF3

Column: 1476-4598-12-70-S6.xlsx-c2_all_v3_1_symbols_7ARACNE_FAe-Unnamed_166
Genes (629): AATF, ABCA1, ABCB5, ABI3BP, ACOT7, ACTR3, ADAM12, ADCY7, AFM, AGTPBP1, AGTR1, AHSG, AIMP2, AKR1C2, AKR1C3, AKT3, ALDH4A1, ALOX12, ALOX5AP, ANGPTL6, ANKRD26, ANKS1B, ANO1, ANP32A, AP5Z1, APOC1, APOOL, ARHGAP11A, ARHGAP35, ARHGAP36, ARHGEF25, ARHGEF4, ARID3A, ARID5B, ARIH2, ART3, ASB2, ATF3, ATP1A2, ATP6V1B2, ATP6V1D, ATP6V1G3, ATP8A1, AURKB, B4GALT4, B9D2, BAG3, BAMBI, BARD1, BET1, BGN, BIRC2, BMERB1, BMI1, BRCA1, BRS3, BTG1, BUB1, CACNB4, CAMK2A, CBS, CCDC3, CCNF, CCNG2, CCSER2, CD14, CD1B, CD38, CD59, CDAN1, CDC20, CDC50B, CDCA8, CDH18, CDH6, CDK1, CDK2AP1, CDK5, CDX2, CEBPB, CENPC, CENPU, CEP120, CES5A, CFAP95, CFD, CKS2, CLDN4, CLMN, CNOT6, COL17A1, COL1A2, COL6A1, COMMD4, COMP, COPS2, COQ3, COQ8B, CP, CPB2, CPT1C, CRABP1, CRHR1, CRIP1, CRK, CRMP1, CST7, CTBP1, CTDSP2, CXCL1, CXCL8, CYB561, CYP1B1, CYP2U1, CYP3A4, DAAM1, DAB2, DAD1, DCAF10, DCAF12L2, DCAF13, DCAF7, DDX21, DDX39A, DDX49, DDX52, DDX60, DEFB126, DEXI, DGAT2, DGKH, DHCR24, DHRS1, DIDO1, DLC1, DLGAP5, DMD, DNAJB9, DNM1, DNPEP, DOK2, DPH5, DPP4, DPT, DPYSL3, DUS1L, DUSP1, DUSP5, DUSP6, EBF1, EDN1, EFHD1, EHD3, EID1, EIF2S2, EIF3A, EIF4E2, ELAVL2, ELMO1, ENAH, ENO2, ENPP1, EOLA2, EPHA2, EPHA3, ERCC6L, ESPL1, EWSR1, EXOSC2, EXOSC5, EXOSC8, EXPH5, EZR, F2RL3, F3, FAM89A, FARSA, FAT1, FBXL3, FEM1B, FGF2, FGFR1OP2, FLOT1, FLRT2, FOSL2, FOXO3, FSTL3, FUCA1, G6PD, GABBR1, GABPA, GABPB2, GADD45A, GADD45G, GALNT2, GALNT6, GAP43, GAS1, GAS7, GBP7, GCNT2, GEMIN6, GFI1, GJD2, GLDC, GLRX, GM2A, GMCL1, GNB4, GNGT2, GOPC, GPR146, GRK5, GSN, GSTT1, GTSE1, GUCY1A1, GYS2, H1-10, H2BC21, HACD1, HACL1, HADH, HAS2, HAVCR2, HAX1, HCRTR2, HDDC2, HERPUD1, HGF, HIVEP3, HLA-B, HLA-C, HLA-DPA1, HLTF, HMGA1, HMGCS2, HNRNPAB, HNRNPL, HNRNPU, HPCA, HSCB, HSPA2, HSPA5, HSPBAP1, HSPG2, HTR1A, HTRA1, ID3, ID4, IDE, IFI35, IFI44, IFNA4, IFNB1, IGF2BP1, ILF3, IMP4, IRAK2, IRGQ, IRS1, ISCA1, ITGAM, ITGB1, JAK1, JDP2, JUNB, JUP, KAT8, KCNG1, KCNS2, KDELR3, KDM4B, KEAP1, KIF11, KIF14, KIF1B, KIF4A, KIFAP3, KLC2, KLF5, KLHDC10, KLHL6, KLRB1, KMT5A, KNSTRN, KRT19, KRT2, KRT5, KRTAP19-2, L3HYPDH, LACTB, LDB2, LDLRAD4, LEAP2, LGALS9, LGMN, LGR4, LILRA2, LMNA, LPIN2, LPP, LRRC75B, LSM7, LTB, LYSMD1, MAFB, MAGEA11, MAGEF1, MAK16, MAN1A2, MAP2, MAP2K6, MAP3K1, MAP4K3, MAP4K4, MAP4K5, MAPK12, MAPK14, MAPK8IP3, MARCKSL1, MBIP, MBP, MCCC2, MCM7, MCUR1, MEIS2, METRNL, MFSD6, MGME1, MGP, MICB, MIS18A, MKX, MLLT10, MMP14, MMRN2, MNS1, MOV10, MPHOSPH9, MRPL12, MRPL57, MT2A, MTDH, MUC1, MUC15, MXRA7, MYBL2, MYEOV, MYL12A, MYL9, MYO1C, MYO1D, MYO5B, MYO6, MYOCD, MYOZ1, N4BP2L2, N4BP3, NAALAD2, NACAD, NAMPT, NAT1, NCALD, NCOR2, NDFIP2, NDRG4, NDUFB6, NELL1, NES, NET1, NF1, NKAIN3, NLRP1, NOP16, NOPCHAP1, NPAT, NPC2, NPHS2, NPNT, NPY, NRIP1, NSFL1C, NTN1, NTS, NUAK1, NUP153, OAS2, OAS3, OR51G1, OR6B3, OR6C2, OTUD5, PAM, PAQR5, PBRM1, PCBP1, PCDHB14, PCGF2, PCLO, PCOLCE, PCYOX1, PDE4D, PDIA3, PDLIM4, PDLIM7, PDRG1, PDZK1, PET117, PEX6, PHF1, PHF2, PICK1, PIK3R2, PKDCC, PKIB, PKP3, PKP4, PLAC8, PLCG2, PLD6, PLEKHA5, PLEKHB1, PLSCR1, PNISR, PNMA2, PNPLA8, PPARGC1B, PPP1R12B, PPP1R14A, PPP1R14C, PPP2R5A, PPP2R5E, PRDM4, PRDX1, PRIM2, PRPF19, PSD3, PSMA6, PSMA7, PSMD14, PTH2R, PTK6, PTPN11, PTPN22, PTPRC, PTPRF, PXDNL, QPRT, QRFPR, RAB27B, RACK1, RAN, RAP1A, RARA, RARRES1, RASGRP1, RASGRP3, RASSF5, RBBP6, RBL1, RDH16, RFC5, RGS19, RGS20, RGS4, RIOX2, RMI2, RNF11, RO60, ROCK1, RPL14, RPL18A, RPL36, RPL36A, RPL7A, RPP40, RPS5, RPS6KA5, RRAD, RRAGD, RRP15, RWDD1, S100A14, S100A4, SAP30BP, SATB2, SCN9A, SCP2, SECISBP2L, SELENOP, SEMA3D, SEMA4A, SEPTIN8, SERPINB5, SETD4, SETMAR, SF3B6, SH3RF3, SHMT2, SIT1, SIX2, SKIC3, SKP1, SLC10A1, SLC11A1, SLC16A1, SLC19A2, SLC1A5, SLC22A23, SLC25A10, SLC25A15, SLC25A37, SLC29A3, SLC2A1, SLC39A14, SLC9A1, SLFN11, SMAD2, SMAD5, SMARCAD1, SMCR8, SMG1, SNCA, SNRNP70, SOAT1, SOCS6, SOD2, SON, SORL1, SOS1, SOX6, SP1, SPINT1, SPRED1, SPRYD7, SPTA1, SQSTM1, SRC, SRGN, SRSF4, SRSF6, ST3GAL1, STAM, STAR, STAT1, STC2, STK17A, STK24, STK26, STXBP3, SUB1, SUV39H2, SVIL, TAC1, TAF12, TBXA2R, TCOF1, TCTA, TDRD1, TERF2, TET3, TFAP2D, TFDP2, TGFB1, THBS1, TIMM13, TIMM17B, TIMM44, TJP1, TJP2, TM2D2, TMEM147, TMEM158, TMEM64, TNFAIP6, TNFRSF10B, TNFRSF19, TOLLIP, TOP2A, TOPBP1, TOPORS, TPR, TRIB1, TRIM23, TRIM25, TRIM45, TRIP6, TRPM3, TSC22D2, TSC22D3, TTLL7, TUBA1A, TWF1, TXNRD3, TYK2, TYMP, TYROBP, U2AF2, UBA1, UBE2K, UBE3A, UBR1, UBXN1, UFM1, UNC13B, UNC93B1, UQCR10, USP14, USP4, USP44, UTP4, VCAM1, VWF, WDR7, WDR77, WDSUB1, WFDC6, WHAMM, WTIP, ZC3H12A, ZMAT4, ZMYM2, ZMYND8, ZNF142, ZNF334, ZNF577, ZNF587, ZWINT

Column: 1476-4598-12-70-S6.xlsx-c2_all_v3_1_symbols_7ARACNE_FAe-Unnamed_167
Genes (629): AAGAB, AATF, ABCC9, ABCD3, ACAA2, ACACB, ACBD4, ADAM15, ADAM22, ADD3, ADGRE2, ADK, ADSL, AGR2, AGTR1, AGTR2, AIF1, AIF1L, AIP, AKAP7, AKR1C1, AKR1C3, ALAS1, ALDH5A1, ALDOC, ALG6, AMD1, AMIGO2, ANK1, ANO7, ANXA2, AOC2, AP3B2, APOA1, APOB, APOE, AQP3, AQP8, AQP9, ARG1, ARHGAP12, ARHGAP25, ARHGAP30, ARHGAP4, ARL6IP5, ARMC5, ARRDC4, ASMTL, ASNS, ATOH1, ATP6AP1, AXL, B4GALT3, BAMBI, BBOF1, BCAP31, BCL3, BCOR, BICC1, BIN1, BRAP, BSG, BTG2, BTK, BUB1B, C1QBP, C3orf80, C6orf132, C6orf141, C8G, C9, CACNA1S, CALM1, CALR, CALU, CAPN3, CARD14, CASP6, CBX3, CCDC136, CCDC186, CCDC57, CCNG1, CCSAP, CCT2, CD164, CD180, CD1A, CD24, CD7, CD93, CDC34, CDC42BPB, CDH3, CDKN1A, CDO1, CEACAM6, CERS6, CFL1, CHCHD3, CHRNA5, CIAO1, CIMAP1B, CKAP2, CLASP2, CLDN3, CLIC4, CLIP2, CNNM2, CNOT4, COL12A1, COQ2, CPE, CPEB4, CPNE3, CRACR2B, CRIM1, CRYBA1, CRYBG2, CSNK1E, CSRNP3, CTSV, CUL2, CXCL14, CXCL9, CYB5B, CYB5R1, CYBA, CYP26A1, CYTH1, DBF4, DCTN4, DDX20, DDX39A, DEK, DENND3, DGCR2, DGKA, DHCR24, DHX9, DIAPH1, DLC1, DLL3, DMC1, DNAAF11, DNAJB14, DNAJC10, DNAJC6, DPEP3, DPY19L1, DPY19L3, DRD2, DSC2, DSP, DST, DTNA, DUSP10, E2F8, EDC4, EDN2, EFHC2, EFHD2, EHMT2, EIF2S1, EIF3B, EIF4A1, ELMO1, EMP2, ENAH, ENDOG, EPB41L2, EPB41L4B, EPCAM, EPHB2, EPHX1, EPHX4, ERCC1, EVI2A, EVPL, EYA3, EZH2, EZR, F2RL1, FAM53C, FAR2, FARP1, FARSB, FAS, FCER1G, FCER2, FCMR, FGF4, FGL2, FLII, FOS, FOXJ1, FRZB, FURIN, FUT4, FYN, G3BP1, GABARAPL1, GADD45G, GASK1B, GATAD1, GBA1, GBE1, GET1, GFUS, GHRH, GIMAP6, GNA15, GPR31, GPR50, GPRC5D, GPS1, GPX7, GSE1, GSTT1, GSTZ1, GTF3C4, GZMH, H2AC11, H3-3B, H3C1, HAPLN1, HAUS4, HAX1, HCCS, HDAC9, HEPH, HEXA, HJURP, HLA-DMA, HLA-E, HLA-G, HMGCL, HOXA4, HOXC6, HS3ST1, HSD17B2, HSPA1A, HSPB7, HYLS1, ICAM4, IFNA1, IFNA2, IFTAP, IGF2R, IL17RA, IQGAP3, IRF7, ITGA2, ITGA7, ITGBL1, ITPR1, ITPR3, ITSN1, IVD, JDP2, KAT6B, KCNJ15, KCNK12, KCNS3, KDM5B, KIF11, KIF27, KIF2A, KIT, KLHDC3, KLHL7, KLK8, KLRG1, KPNA5, KRT23, KRT34, KRTAP15-1, KRTAP4-3, KRTAP6-1, LACC1, LCP1, LCT, LDB2, LGALS1, LGALS3BP, LHB, LPAR5, LPCAT1, LPIN1, LRP2, LRRC39, LRRC57, LSM14A, LSP1, LYRM1, MAGED2, MAOA, MAP2K7, MAP3K5, MAPK6, MAPRE1, MAPT, MATN2, MCM10, MCM4, MDC1, MEGF6, MFAP2, MGST3, MICAL1, MKRN2, MLST8, MMP10, MOB1A, MPPED2, MRPL22, MRPL35, MRPL42, MRPL47, MRPL58, MRPS22, MS4A1, MSH6, MTERF4, MTHFD1, MUS81, MVK, MX1, MXD3, MYCBP, MYO10, MYO6, MYOC, NADSYN1, NAP1L1, NCALD, NCKAP1, NCOA3, NDEL1, NDP, NDUFAB1, NDUFB3, NDUFV1, NECAB1, NECTIN4, NEK2, NELFA, NFATC1, NID2, NINJ1, NLGN1, NOP14, NOP58, NPC1, NPTX1, NPY1R, NPY2R, NQO1, NR2E3, NREP, NRP1, NSD1, NSG1, NTS, NUDT15, NUP35, NUTF2, NVL, OGN, OR51A7, OR6C4, OSBPL1A, OXCT1, P4HB, PA2G4, PABPC4, PAFAH1B1, PARN, PARP3, PAXIP1, PCGF6, PCNT, PCSK6, PDCD4, PDE4C, PDGFRA, PDIA5, PER1, PERP, PGGHG, PGR, PHLDA1, PIGP, PIH1D1, PIK3R3, PIKFYVE, PIN1, PKP2, PLAAT2, PLCB4, PLD4, PLEKHF1, PLK1, PLP2, PNP, POLA1, POLB, POLR2D, POLR3K, POM121, PPAN, PPARD, PPARG, PPL, PPME1, PPP1R1A, PPP3CB, PRAG1, PRC1, PRKAR2B, PRKCA, PRKCD, PRMT2, PRNP, PROK1, PROSER1, PRPSAP2, PRSS23, PSMB1, PSMC3IP, PSMF1, PSMG1, PSPH, PTCH1, PTGIS, PTPRO, PTRH1, PTS, PXDN, PYGM, QSOX1, RAB1A, RAB38, RAB8B, RABGAP1, RABGAP1L, RAC3, RAD23B, RAI14, RAP1GAP2, RAPGEF2, RARRES1, RARS1, RASL11B, RASSF1, RB1, RB1CC1, RBBP4, RBBP8, RBM3, RBPMS, RCHY1, RECQL, RFC3, RHOA, RHOBTB3, RIDA, RLN2, RMDN1, RMI2, RNF141, ROS1, RPA3, RPE, RPL19, RPLP0, RPN1, RPS15, RPS17, RPS6KA1, RRAS, RRM2, RTKN, RTTN, RUNDC3A, RXRA, S100A13, S100A9, SAFB, SAPCD1, SASH3, SCAF11, SCN1B, SCO2, SDC1, SEC62, SEPTIN9, SERHL2, SERPINB3, SERPINE2, SFRP1, SGPL1, SH2D1A, SH3BP4, SH3GL2, SKP2, SLC19A2, SLC19A3, SLC1A4, SLC22A23, SLC25A16, SLC25A29, SLC25A32, SLC25A47, SLC25A5, SLC25A51, SLC38A9, SLC39A11, SLC4A2, SLC61A1, SLC6A15, SLC9A2, SMAD3, SMC6, SMIM11, SNAP23, SNAPC1, SOAT2, SORL1, SOX13, SPAG5, SPARCL1, SPC25, SPDL1, SRA1, SRGAP1, SRSF6, SSH3, SSTR5, ST3GAL1, ST3GAL2, STAT1, STK11IP, STOM, STUB1, SULF1, SUMO1, SUZ12, SYNGR3, TACR2, TAF4B, TAPBP, TBCC, TBX21, TBX3, TCEA1, TCIRG1, TDG, TDP2, TFEC, TFRC, TGFB2, TGM2, TGM5, TGS1, THOP1, THSD7A, TK1, TLN2, TMED2, TMEM128, TMEM80, TNFAIP6, TNFRSF11B, TNNT2, TNPO2, TOB1, TOLLIP, TOP2A, TPM2, TPMT, TRAF3, TRAPPC1, TRIM2, TRIP11, TSG101, TSPAN2, TSPAN3, TSPAN32, TSPAN5, TSPAN6, TSPYL1, TTC7A, TTYH3, TUBB6, TXN, UBA52, UBN1, UGDH, UHRF1, UNK, UPP1, USP1, USP33, USP45, USP7, VAMP8, VEGFA, VHL, VPS4B, WNT5A, XCL2, XPOT, YEATS4, YWHAG, ZBED11, ZDHHC17, ZFP36L1, ZNF184, ZNF22, ZNF395, ZNF415, ZNF436, ZNF496, ZNF574, ZNF608, ZNF85, ZSCAN22, ZSCAN32

Column: 1476-4598-12-70-S6.xlsx-c2_all_v3_1_symbols_7ARACNE_FAe-Unnamed_168
Genes (634): ABAT, ABCA8, ABCB4, ABCC3, ABCF2, ABCG1, ABCG4, ADAMTS2, ADD3, ADH1B, ADRM1, AHI1, AHSA1, AIFM2, AKAP6, AKR1C2, AKR7A2, ALKBH8, ALOX15B, AMIGO1, ANKRD44, ANO1, APBA3, APLNR, APOC2, ARCN1, AREG, ARF1, ARHGAP11A, ARHGAP25, ARHGEF12, ARHGEF18, ARHGEF2, ARHGEF3, ARL4A, ARLN, ASAP1, ASB2, ASNSD1, ASRGL1, ASS1, ATAD2, ATAD5, ATF6, ATF6B, ATF7IP, ATM, ATP12A, ATP5F1A, ATP5MC2, ATP5ME, ATP6V0D1, ATP6V1G2, AVL9, B4GALT2, BAIAP2, BAMBI, BASP1, BCAN, BIN1, BIRC5, BLM, BLTP3B, BLVRA, BNIP3, BUB1B, C12orf56, CALD1, CALM1, CAMK1D, CAST, CCDC71, CCDC78, CCL27, CCNB2, CCNE1, CCNG1, CCNL1, CCR2, CD300LG, CD37, CD7, CD81, CDC42EP3, CDCA7L, CDK12, CDK5R1, CDT1, CEACAM6, CEBPB, CEBPE, CEBPG, CELF2, CENPN, CEP57L1, CES2, CFTR, CGREF1, CHMP2B, CIAO2B, CIMAP3, CKAP2, CLEC2D, CLK2, CLMP, CLSTN2, CLTCL1, CNNM4, CNOT7, COA7, COL21A1, COL4A2, COL6A2, COL9A2, COX7B, CPEB1, CPNE6, CR2, CREBBP, CRKL, CS, CSRP1, CST3, CXCL8, CXCR2, CYB5A, CYBC1, CYC1, CYP27A1, DAPP1, DCAF16, DDT, DDX1, DDX3X, DEPP1, DGCR6, DHX9, DIPK1B, DIRAS2, DKK1, DLGAP4, DLGAP5, DNAJC2, DONSON, DTX4, DUSP1, DUSP16, DUSP6, DYNC1LI1, ECM1, EDN2, EDN3, EFEMP2, EIF2B4, EIF2S2, EIF3C, EIF4A2, EIF4EBP1, EIF4EBP2, ELAPOR1, ELAVL2, ELF1, ELOC, EMC9, ENOX2, ENSA, EP300, EP400, ERCC3, ERG, ERVW-1, EWSR1, EXOSC9, EXTL3, F13A1, F9, FAAH, FAM13A, FAM171A1, FAM3A, FAM86B1, FANCI, FBXO44, FCER2, FCGBP, FGD2, FGF20, FGL2, FHL1, FHOD3, FIGNL1, FITM2, FLNA, FNBP1, FOXJ1, FOXP1, FTO, FZD5, GABARAPL1, GALNT2, GARRE1, GC, GCHFR, GEMIN5, GFRA1, GGH, GJB2, GLCCI1, GLIS2, GMDS, GMNN, GNG10, GNG8, GNL2, GOLGA5, GOT2, GPR26, GPRC5B, GPX1, GRK3, GTSE1, GUSB, H2AC18, H2AC25, H3C4, HACD3, HAGH, HAPLN4, HAT1, HBB, HBEGF, HBG2, HDAC9, HELLS, HEMGN, HIBCH, HIC2, HIP1R, HK1, HLA-DMB, HLA-DPB1, HMGN3, HNRNPK, HOXD13, HPGDS, HS6ST3, HSD3B1, HSP90AB1, HSP90B1, HSPA4, HSPA9, HSPBP1, HSPD1, HSPH1, HTRA2, ICAM1, ICAM2, ICE1, ICMT, ICOSLG, IFIH1, IFNA2, IGF2, IGSF21, IHH, IL1B, IL4, ILDR1, INTS10, INTS12, INTS5, IRAK4, IRF1, ISCU, ITSN1, JAG1, KDM5B, KIAA1671, KIF23, KIR3DL3, KITLG, KLF9, KRAS, KRT19, KRT31, LAMA4, LAMA5, LARP1, LCK, LDHA, LETMD1, LGALS3BP, LHX1, LIF, LILRB3, LIMS1, LIN9, LOX, LPAR1, LRIF1, LY6E, MAGED1, MALSU1, MALT1, MAN1A1, MAOA, MAP3K19, MARCKS, MATCAP2, MBD4, MBNL2, MCHR2, MCM4, MCM5, MCUB, MECOM, MED24, MED26, MED6, MEGF9, MEOX2, MEX3B, MFSD6L, MIA3, MIGA2, MLLT11, MPRIP, MRPL12, MRPS12, MT1X, MTCL1, MTERF3, MYO5B, NAA30, NAB2, NABP1, NARS1, NBR1, NCAPD3, NDST2, NDUFB7, NDUFC1, NELL2, NFE2, NIN, NME7, NOL3, NOVA1, NPY2R, NRGN, NUCKS1, NUDT11, OAF, OAS1, OBI1, OGT, OLFML2B, ONECUT1, OR4C16, OR4D10, OR51T1, OR5H1, OR8S1, OTULINL, P2RX4, P2RX5, P3H3, P4HA1, PAQR5, PBK, PCCB, PCNT, PDAP1, PDE3A, PDE4B, PDGFRA, PDIA2, PDLIM7, PDP1, PERP, PFDN1, PIK3R3, PINK1, PIRT, PKN2, PLCB4, PLCG1, PLEC, PLEKHH2, PLEKHO2, PLIN4, PLOD2, PLPP3, PLXDC1, PNMA2, PNMA8A, POLA1, POLK, POU2AF1, PPP1CC, PPP1R1A, PPP2R2B, PPP2R5C, PPP4R1, PRDX1, PRKCA, PRKCG, PRKCQ, PRKD3, PRKDC, PRLR, PROS1, PROSER2, PROZ, PRPF40A, PRR11, PRR16, PRRX1, PSD3, PSMA3, PSMA7, PSMB2, PSMD2, PTAFR, PTGR2, PTPRG, PYCR1, RAB33A, RAB3IP, RAB6A, RAB8A, RAB8B, RABIF, RAD23B, RAD51AP1, RALGPS2, RANBP1, RAP1B, RAP1GAP, RASGEF1A, RASSF1, RBKS, RBM34, RBMS1, RBP2, RC3H2, RCAN2, RCC1, RER1, RESF1, RETREG1, RETSAT, RGS20, RGS4, RIMOC1, RMDN2, RMND5B, RNF125, RNF139, RNF149, RNF152, RNLS, RO60, ROCK1, RPL21, RPL36A, RPLP1, RPS27L, RPS6KA2, RRM1, RRS1, RSL24D1, RSPH6A, RUVBL1, SALL2, SCAF11, SCG3, SCN5A, SDHB, SDK2, SEPHS1, SERINC5, SERPINA1, SERPINB12, SETDB2, SGMS2, SH3BP5, SH3D19, SH3TC2, SHC3, SHISA2, SHISA5, SHMT1, SINHCAF, SIRPA, SLC10A6, SLC11A1, SLC11A2, SLC17A7, SLC1A1, SLC20A2, SLC25A12, SLC25A36, SLC26A7, SLC27A6, SLC29A1, SLC31A2, SLC35C1, SLC35D1, SLC35F5, SLC37A4, SLC38A1, SLC44A1, SLC4A1, SLC7A11, SLC9A3, SLCO4C1, SLFN12, SMAD1, SMAD4, SMAD7, SMC3, SMIM8, SNRNP70, SNRPB, SNRPE, SNX16, SNX7, SOD2, SP100, SPC25, SPEF1, SPINK2, SPRY2, SPTLC2, SRP14, SRP72, SRPX, SST, STAM2, STOML1, STRBP, SUCO, SULT2B1, SYNE2, SYNPO, SYT17, SYT9, TAAR6, TAC1, TAC3, TAPBP, TARS1, TCF12, TCFL5, TCP11L1, TELO2, TENM2, TEX2, TEX30, TFB1M, TFDP1, TGFB3, TH, THBS2, THNSL2, THRAP3, TIAM1, TIMM17A, TMEM163, TMEM26, TMEM37, TMEM94, TNFRSF10B, TNFRSF1B, TNFRSF6B, TNFSF4, TNNT2, TNS3, TOP2A, TOPBP1, TPM3, TPSAB1, TRAM2, TRAT1, TREM1, TRIM32, TRIO, TRMT11, TRPC6, TSC22D3, TSLP, TTBK2, TTLL1, TTLL4, TTN, TUBB6, TUFT1, TUT4, TVP23A, TXNIP, UHRF1, ULK1, ULK2, UST, VAMP3, VCPKMT, VDR, VEGFA, VRK1, VWA8, WIPI2, WNT11, WNT6, WSB2, WWTR1, XAGE1B, XK, XPR1, YBX3, YRDC, YTHDF1, ZBTB16, ZBTB42, ZC2HC1A, ZC3HAV1L, ZDHHC5, ZKSCAN7, ZMYM4, ZMYM5, ZMYM6, ZNF165, ZNF432, ZSWIM6

Column: 1476-4598-12-70-S6.xlsx-c2_all_v3_1_symbols_7ARACNE_FAe-Unnamed_169
Genes (625): AAK1, ABCA13, ABCA7, ABCC1, ABCC4, ABHD8, ACADM, ACBD5, ACOT6, ACOT7, ACTN2, ACTR1B, ACTR6, ADAMTS1, ADGRA2, ADH5, AFTPH, AGBL5, AGTR1, AHSG, AKAP12, ALDH1A2, ALDH3A2, AMOTL2, ANKRD13C, ANXA4, AP3B1, APAF1, APLP1, APOC4, APOE, AREG, ARF4, ARHGAP23, ARHGAP25, ARHGAP6, ARHGEF7, ARL3, ARL5A, ARMC1, ARPC5, ARRDC4, ASCC1, ATP11A, ATP5MG, ATP5PO, ATRAID, AVIL, B3GALNT1, B3GAT1, BAIAP2, BCAN, BCAP29, BCAS2, BMP4, BNC2, BOLA2, BTG4, BUB1B, C11orf68, C1QTNF12, CACNA1D, CACYBP, CALCOCO1, CALCOCO2, CALD1, CANX, CARNMT1, CASP10, CASR, CAT, CAVIN2, CCNA2, CCNL1, CCR2, CCT4, CD3E, CD47, CD69, CD86, CD9, CDC25A, CDC42, CDC50B, CDK5R1, CDKL5, CDKN1A, CDKN2C, CDT1, CEACAM3, CEBPD, CEL, CELF2, CENPH, CENPQ, CFH, CFLAR, CHD1, CHEK1, CHGB, CHKA, CHMP2A, CHPT1, CHRNA5, CHURC1, CIDEB, CLC, CLK2, CLTA, CMC2, CMC4, CNGA1, COL2A1, COL4A5, COL6A1, CPS1, CRISPLD2, CSE1L, CSF2RB, CTDNEP1, CTNNB1, CTNND1, CTSL, CXCL12, CYB561, CYB5R1, CYBA, CYP7B1, CYYR1, DAB2IP, DACH1, DCC, DCK, DCLK2, DCPS, DDB1, DDIT3, DDX11, DDX17, DDX24, DDX39A, DENND2D, DESI1, DGAT1, DHRS3, DLGAP5, DNAH2, DNAJB9, DNAJC15, DNAJC5, DNTTIP2, DPP3, DPYSL4, DSC2, DTX3, DUSP22, DYNC1I2, E2F1, EBI3, EBNA1BP2, ECHDC1, ECT2, EDNRA, EFEMP1, EFHC1, EGFL7, EIF2AK2, EIF2AK3, EIF3D, EIF3I, EIF4E, EIF4G3, EIF6, ELF5, EMP2, ENPP1, ERCC6L, EREG, ETNK2, ETV6, F2RL1, FABP1, FADS3, FAM110B, FAM114A2, FAM149B1, FAM174A, FAM9A, FANCE, FASN, FAT3, FBL, FBN1, FGF9, FGFBP2, FHDC1, FKBP14, FKBP5, FLT1, FMOD, FRYL, FSTL4, FTCD, GABRB1, GAS2, GEN1, GGA1, GINS1, GJA1, GMPR, GORAB, GOSR2, GPAA1, GPR12, GPR160, GRAMD4, GRB10, GREM1, GSTP1, GYPC, GZMH, H3-3B, H3C3, HADH, HECTD3, HEXB, HLA-DOA, HLA-DQA1, HM13, HNF1A, HNRNPD, HNRNPK, HOMER1, HOPX, HOXA1, HPS1, HRAS, HRH1, HSD3B2, HSPB8, HSPE1, IDI1, IFIH1, IFITM3, IFNA1, IFNA4, IGLL1, IKZF1, IL16, IL1RN, IL3RA, ING3, IQSEC1, IRAG1, ITPR2, JAG1, JAK3, JMJD6, JUNB, KALRN, KBTBD6, KIAA1191, KIF20A, KLF6, KLHL15, KLHL7, KLRG1, KNTC1, KRT14, LAMA3, LAPTM5, LCP2, LEFTY2, LEPR, LEPROT, LGMN, LHFPL7, LIFR, LIN7A, LMCD1, LMNA, LMNB1, LRRC36, LRRK1, LST1, LTB, LYPD3, MACC1, MAML3, MAPK13, MARCKS, MARVELD3, MATN2, MBD4, MCFD2, MCM3, MCM4, MCM5, MDM2, MED12, MED13, MEF2A, MEF2C, MET, METTL14, MFHAS1, MGLL, MID1, MKLN1, MKRN1, MMD, MMP10, MMP13, MPZL1, MPZL2, MRC2, MRGPRX2, MRPL10, MRPL12, MRPL30, MRPL33, MRPL35, MT1E, MT3, MTA3, MTHFD1, MUSTN1, MYD88, MYL11, MYO5A, NADK2, NAPEPLD, NARF, NASP, NAT10, NAT2, NCBP2, NCF1, NCR2, NDUFA1, NDUFB1, NDUFS6, NFYC, NGFR, NPAS3, NPR2, NPTX1, NPVF, NPY5R, NR0B2, NR1D1, NR3C2, NRROS, NT5C, NT5DC2, NT5E, NTF4, NTRK2, NUDT5, NUP54, OAZ1, OCLN, ODF2L, OGDHL, OLFM1, OR51A4, OR6S1, OR7D4, OSTF1, OTULINL, P2RX5, PAAF1, PACSIN2, PAPOLA, PAPPA, PAQR4, PARP4, PCDH11Y, PFDN4, PFDN6, PFKFB1, PGK1, PGRMC1, PHF5A, PHPT1, PICALM, PIM1, PITPNM2, PKM, PLA2G6, PLAGL2, PLD3, PLET1, PLOD1, PLPBP, PLSCR4, PMAIP1, PML, POLR3D, PPM1D, PPP1R13B, PPP1R1B, PPP1R2, PPP2R2A, PPP3CA, PRC1, PRCP, PRDX6, PREX1, PRKDC, PROS1, PRR11, PRR16, PRR18, PRSS2, PSIP1, PSMA3, PSMB3, PTHLH, PTPN13, PTPRF, PWP1, QKI, RAB1B, RAB2A, RAB31, RAB5A, RAB6B, RAB8B, RABGAP1L, RACGAP1, RAD21, RAMP1, RAPGEF3, RAPGEF6, RBAK, RBM14, RBMX, RBPMS2, RCC1L, RCC2, RCN2, RDH5, REEP6, RELB, RETREG1, RGS2, RGS4, RHBDF1, RHOG, RHOJ, RIT1, RNF11, RNF7, RPL14, RPL22, RPL23, RPL4, RPLP2, RPN2, RPS3A, RPS6KA3, RPS6KB1, RPS6KC1, RPSA, RRAGA, RTCA, RTN4R, RYBP, RYR1, S100A10, S100A4, S100A8, SCARB1, SCOC, SDC2, SEC24C, SEH1L, SEL1L3, SELENOI, SELENOP, SEMA3C, SEPHS1, SERPINH1, SERTAD4, SESN2, SF3A3, SH2B2, SH3GL2, SHISA4, SIM1, SIMC1, SIRT5, SIX6, SKIL, SLC16A3, SLC25A1, SLC25A27, SLC2A3, SLC35B2, SLC5A8, SLC9A5, SLC9B2, SLCO2A1, SMAD3, SMC4, SNAI2, SNCA, SNTA1, SNTB1, SNURF, SOX13, SOX7, SPATS2L, SPC24, SPI1, SPIB, SPINK1, SPP1, SPRY2, SQSTM1, SREBF1, SRP9, SRPX2, SRRM1, SRSF6, SSBP2, SSTR1, STEAP3, STIL, STK17A, STMN1, STOX2, SUMO1, SUPT16H, SURF1, SWSAP1, SYNC, SYNCRIP, SYT14, TACR1, TACR2, TAT, TBX6, TFAP2C, TGFB3, TGFBR3, THBD, THEM6, THOC3, TIAM2, TIMP2, TINAGL1, TIPE1, TM6SF2, TM9SF4, TMED10, TMEM176A, TMEM176B, TMEM223, TMEM263, TMEM68, TMPO, TNC, TNNI1, TOB1, TPD52, TRA2B, TRNP1, TSPOAP1, TTC19, TTC27, TTLL13, TWF2, UBA3, UBA52, UBA7, UBALD1, UBL3, UBLCP1, UNC93B1, UNG, UNK, UPF2, UQCC4, UQCRB, USP25, UTP15, VARS1, VIP, VPS13D, VPS26A, VPS37A, VRK1, VWA5A, WAC, WARS1, WBP2, WDR54, WDR70, WDR81, WIF1, YAE1, YAP1, YBX3, YPEL5, YTHDF2, YWHAQ, ZBTB11, ZC3H11A, ZC3H3, ZFPL1, ZNF140, ZNF248, ZNF260, ZNF267, ZNF334, ZNF493, ZNF564, ZNF595, ZNF614, ZNF830, ZNHIT3, ZNRF1, ZWILCH

Column: 1476-4598-12-70-S6.xlsx-c2_all_v3_1_symbols_7ARACNE_FAe-Unnamed_170
Genes (635): AADAC, ABCA6, ABCC9, ABHD12, ABHD15, ACACA, ACHE, ACKR3, ACSL4, ACSL5, ACTN2, ADAMTS3, ADD3, AEN, AGAP2, AGFG2, AGL, AGXT2, AKAP1, AKAP19, ALAS1, ALDH1A1, ALMS1, ALX3, AMH, ANTXR1, ANXA2, ANXA7, ANXA9, APOE, APOL3, ARF3, ARHGAP18, ARID5B, ARNT, ARPC1A, ASB13, ASCL4, ATF7IP2, ATP11B, ATP2B3, ATP5MC1, ATP6V0A4, ATP6V0E2, ATP8A1, ATP8B1, ATP9A, B3GNT5, B4GALT1, B4GALT3, BAIAP2, BBOX1, BCAT2, BCL10, BCL6, BDH1, BHLHE22, BICD2, BMAL1, BORCS8-MEF2B, BRCA1, BST2, BTBD7, BUB1, BUB1B, BUB3, C1QC, C1orf174, C1orf54, C3AR1, C5, CACNA1H, CALM2, CALML6, CAMK2B, CAMK2G, CAMK4, CAMSAP2, CAP1, CAPN6, CAPZB, CAV1, CBX6, CCDC121, CCDC28B, CCDC9B, CCL2, CCNA1, CCNB2, CCNB3, CCND2, CCNE1, CCNL1, CCNY, CD109, CD24, CD52, CD5L, CD9, CDC45, CDK13, CDK6, CDK8, CENPW, CEP120, CEP170, CEP192, CEP41, CEP55, CEP57, CFLAR, CHL1, CHML, CHRNB1, CHST14, CHST3, CITED1, CKAP5, CLMB, CNN2, COL16A1, COX11, COX7A2L, COXFA4, CPEB1, CPEB4, CPM, CRABP2, CRAT, CRIP1, CSE1L, CTSC, CXCL8, CXCR2, CXCR4, CYP2J2, DAZAP2, DBF4, DCPS, DEGS1, DGCR8, DHX16, DIAPH1, DIPK1A, DLD, DLG5, DLX4, DMD, DMPK, DNAH2, DNAJB9, DNAJC18, DNAJC19, DNAJC5, DNPH1, DPM1, DSG2, DTWD1, EAPP, ECHDC1, EDEM1, EDNRB, EFNA3, EIF3F, EIF4EBP1, EIF4G1, EMC9, EMILIN1, EMP1, ENHO, ENPP3, EPB41L4B, EPPK1, ERBB2, ERFE, ESRRG, ETV1, EXD2, F2RL1, FADS1, FAM110C, FAM171B, FANCI, FAS, FASTKD4, FBLIM1, FBXL12, FBXO11, FDPS, FECH, FEM1C, FGD4, FGF7, FGFR1, FGFR3, FGL2, FIBIN, FLNC, FOXF1, FOXJ3, FOXM1, FRY, FUS, GALNT10, GCGR, GCH1, GCLM, GET3, GFPT2, GIT1, GLDC, GLG1, GLIPR1L2, GLS, GNA14, GNAI1, GNL3, GPBP1L1, GPD1L, GPR18, GPR50, GPRC5B, GRIPAP1, GRPEL1, GRSF1, GSDME, GSN, GSR, GSTA1, GSTP1, GTSF1, H2AC6, H3C6, HABP4, HAS2, HAUS1, HCK, HCLS1, HDLBP, HEG1, HELLS, HEMK1, HES3, HIKESHI, HK1, HLA-DOB, HMMR, HNRNPUL1, HRH2, HS3ST1, HS3ST4, HSBP1, HSD11B1, HSPB1, HSPB2, HSPB6, HSPB8, HTR1D, HUS1, IDH3A, IDNK, IER3, IFITM2, IFITM3, IFNA5, IFRD2, IGF1R, IGF2BP3, IGFBP6, IGSF8, IL15, IL3RA, IL4R, IL7R, IMPA2, IMPACT, IQCH, ITGA3, ITGB5, ITGB7, ITIH2, ITPR2, JARID2, KANK1, KCND3, KCNJ10, KCNJ3, KCNJ4, KCTD1, KCTD9, KIF18A, KIF2C, KIF3A, KISS1R, KL, KLC1, KLHDC8B, KLHL24, L3HYPDH, LAPTM5, LDLRAD4, LGALS8, LILRA2, LIMA1, LMAN1L, LMAN2, LOC391322, LRP8, LRRC20, LRRN3, LTC4S, LY6E, LYVE1, MAGED1, MAP2K7, MAPKAPK5, MARK2, MAT2A, MCCC2, MCMBP, MEN1, MGAT5, MISP, MITF, MKNK2, MMUT, MRPL15, MRPL51, MRPS12, MSH2, MSH6, MT1A, MT1F, MT1G, MT3, MTCL2, MTNR1A, MUC1, MUC21, MVP, MYO1E, MYO5B, MYO9B, MYOT, NAB1, NACC2, NAGK, NCAPD2, NCOA3, NDE1, NDUFA10, NDUFA12, NDUFB8, NEIL1, NELFA, NENF, NF1, NFATC2, NFE2L1, NHSL3, NID2, NIPBL, NKX2-2, NKX3-1, NME1, NOD2, NOP10, NOS1, NOSTRIN, NPAS3, NPFFR2, NPM1, NPM3, NPR3, NQO1, NR1D2, NRGN, NSG1, NTS, NUAK2, NUCKS1, NUDT1, NUDT11, NUF2, NUP133, NUP93, NUP98, NUPR1, OAZ1, OGFR, OPHN1, OPRPN, OR51A2, OR6F1, OSBPL1A, OTUD3, OTUD5, P2RX1, PACSIN2, PAFAH1B1, PAFAH1B2, PAPOLA, PAPSS2, PARM1, PATZ1, PBX1, PCCA, PDE4DIP, PDE6D, PF4, PFN1, PGF, PHIP, PIK3AP1, PIKFYVE, PKIA, PKIB, PKM, PLCG1, PLEKHG1, PLIN3, PLK5, PLOD3, PLP2, PLS1, PML, PNN, PODXL, POLE, POLR1B, POLR3F, PON2, POP7, PPP1R3C, PREX1, PRIMA1, PRKAB1, PRKD2, PRKDC, PRKX, PRNP, PRODH, PROS1, PRRX2, PRSS2, PRX, PSD4, PSMB4, PSMC3, PSMD11, PSMF1, PSMG4, PTGES, PTGFR, PTN, PTPRD, PTPRE, PTPRK, PTPRM, PTPRS, PUM1, PWP1, PYGB, RAB11FIP1, RAB8B, RAD51AP1, RAD54L, RAPH1, RASGRF2, RASSF7, RBKS, RBM12, RCSD1, RFC1, RGS6, RHD, RHEB, RHOC, RHOF, RIGI, RIN2, RND3, RNF146, RNF44, RPL23, RPL23A, RPLP1, RPS15A, RPS2, RPS6KA2, RRAS, RSPO1, RTN4, S100A13, S1PR1, SAMHD1, SBDS, SDC4, SDCBP, SDHB, SELE, SEMA3B, SERF1A, SERP1, SERPINA6, SERPINB5, SERPINF1, SERPINH1, SESN2, SF3A3, SFPQ, SGPP2, SH3PXD2A, SHC1, SHCBP1, SHISA2, SHMT1, SLC11A1, SLC2A13, SLC30A5, SLC31A1, SLC39A9, SLC6A18, SLC7A7, SLC9A6, SLCO4A1, SMARCA4, SMC1A, SMIM20, SND1, SOCS4, SOX1, SP100, SPARCL1, SPART, SPC25, SPI1, SPINK1, SPINK2, SPOCK1, SPRED1, SPRYD4, SRM, SRP14, SSTR2, STARD10, STIP1, STOM, STX11, SUCLA2, SYK, TAC3, TACR3, TANC2, TANK, TARS1, TAX1BP3, TBC1D5, TBP, TCEAL4, TCF4, TENT5A, TEX13B, TFRC, TGFBI, TGFBR3, TGIF2, THBS1, TIMP2, TLK1, TLN1, TLNRD1, TMC7, TMED2, TMEM116, TMEM141, TMEM200B, TMEM212, TMEM220, TMEM65, TMEM81, TMLHE, TMTC1, TNFAIP2, TNFAIP3, TNNI1, TNS3, TPD52L1, TPM2, TPST1, TRDN, TRIM2, TRIM32, TRIO, TRIP6, TRNP1, TSPY2, TTC27, TTC9, TTLL10, TTPA, TWIST1, UBASH3B, UBE2H, UBE2L3, UBE2V2, UBE2Z, ULK4, UQCC3, UROD, USP34, UST, UTP14A, VAMP8, VGF, VLDLR, VPS41, VPS54, WASHC3, WASHC4, WDR46, WDR77, WNT10B, WWTR1, XPC, XPO5, YJU2, YPEL1, ZBTB6, ZIK1, ZNF286A, ZNF460, ZNF576, ZNF724, ZSWIM8
